Source: Rummagene, which extracts columns of genes from supplementary tables. Genes are given as human symbols even where the study used another organism, and not in the table's order.

Genes (13): NCF2, CD40, TNFAIP3, NFKB2, ID2, TNF, BIRC3, RIPOR2, GADD45B, EBI3, IRF4, BCL2, CCL22
Column: CAS-110-3802-s009.DOCX-0-Gene_symbol
Caption: TaqMan Gene Expression Assays (gene symbols and assay IDs are shown in Table **S1**)  Click here for additional data file

Genes (12): SMARCA2, CFLAR, PIM1, NFKBIB, NFKBIA, CD83, BCL2L1, MYC, IL10, NFKB1, IL6, CXCL10
Column: CAS-110-3802-s009.DOCX-0-Gene_symbol_1
Caption: TaqMan Gene Expression Assays (gene symbols and assay IDs are shown in Table **S1**)  Click here for additional data file

Paper: PMC6890451
